Paper: PMC4273291
Source: Rummagene, which extracts columns of genes from supplementary tables. Genes are given as human symbols even where the study used another organism, and not in the table's order.

Column: 10126_2005_Article_5051.nxml--Gene_elements
Genes (13): MT-ND4 MT-CO1 MT-CYB MT-ND1 MT-ND5 MT-CO2 MT-ND3 MT-ND2 MT-CO3 MT-ND6 MT-ND4L MT-ATP6 MT-ATP8
